Paper: PMC7431662
Gene lists read by software from the paper's tables and supplementary files (Rummagene). Names were converted to human gene symbols, whatever the organism studied; row order is not kept.

Column: fphys-11-00949.nxml--Members
Caption: been demonstrated to moderate physiological homeostasis and development by deacetylation (Haberland et al., 2009) (**Table 1**)  The targets of HADCs in skeletal muscles and their physiological functionsHDAC1HDAC2HDAC3HDAC8HDAC4HDAC5HDAC9HDAC7HDAC6HDAC10SIRT1SIRT2SIRT3SIRT4SIRT5SIRT6SIRT7HDAC11
Genes (18): HDAC11, HDAC2, SIRT5, HDAC8, HDAC4, SIRT7, HDAC1, HDAC5, HDAC7, SIRT4, HDAC10, HDAC6, SIRT3, SIRT1, HDAC9, SIRT2, SIRT6, HDAC3
